Paper: PMC9036134 (part 22 of 32)
Gene lists read by software from the paper's tables and supplementary files (Rummagene). Names were converted to human gene symbols, whatever the organism studied; row order is not kept.

Column: mmc7.xlsx-TableS6-Unnamed_23
Caption: We performed MEGENA on the transcriptomic data corresponding to each sex (Tables S5 and **S6**)  Table S6. Male ferrets: MEGENA network module composition, related to Figure 4
Genes (335): ABCC1, ABCF2, ABITRAM, ADAM19, ADAR, ADAT1, ADORA3, ANKFY1, AP3S2, APBB1, ARAP2, ARHGAP10, ARHGDIB, ARID5B, ATP13A1, B4GALT6, BAG4, BFAR, BHLHE40, C2CD5, C2orf42, C3orf38, C4orf36, CAPN10, CCDC184, CCDC40, CCDC77, CCL8, CCNE2, CCNL1, CD5L, CDH17, CDHR5, CDK17, CDKN2AIP, CEMIP2, CEP152, CEP95, CFAP410, CGAS, CHCHD1, CHRNB1, CKS1B, CLCC1, CLDND1, CLEC1A, CLEC7A, CLIP1, CLIP2, CMPK2, CMTR1, CNNM4, CNP, COQ2, COQ9, CSPG5, CSTF3, CTRL, CUL2, CXCL10, CXCL11, CXCL9, DBN1, DCBLD2, DENND1A, DHCR24, DHX58, DNAJA2, DNAJB4, DNAJC9, DPEP1, DRAM2, DTX3L, DUSP5, DYNC1H1, ECE1, ECPAS, EEF1AKMT3, EGLN1, EHD4, EIF2AK2, EIF2B2, EIF6, EMB, EPC2, EPHX1, ERAP1, ERAP2, EXOC1, EXOC3L1, EXT1, FAM13A, FAM184A, FAM193B, FAM3B, FAP, FBXO8, FCHSD2, FDX1, FLYWCH1, FMR1, FUT7, GALNT2, GAS6, GBP6, GDA, GPATCH11, HECTD3, HELZ2, HERC5, HERC6, HERPUD1, HK2, HP1BP3, HSDL1, HSH2D, IDO1, IFI27L2, IFI44, IFI44L, IFIH1, IFIT2, IFIT3, IFIT5, IGSF3, IL23A, IL4I1, ING2, INSIG1, IPCEF1, IQCE, IRF2, IRF7, IRF9, ISG15, ITGA10, JAK1, KANSL1L, KATNB1, KCNAB2, KHNYN, KLF12, KLHL32, KLRF2, KYNU, L3MBTL3, LGALS8, LIF, LIPT2, LRRC31, LUZP1, MAGI3, MALSU1, MAMLD1, MAP3K13, MAP3K5, MARCHF5, MAX, MFSD6, MICALL1, MIGA2, MORN4, MOV10, MPST, MTFR1L, MX2, N4BP1, NAP1L2, NAT14, NEDD4, NEIL2, NFKBIE, NLRC5, NMI, NPR1, NR4A2, NUP153, NUP205, OAS1, OAS3, OSBP2, OSBPL10, OVGP1, OXA1L, P2RY14, PABPC1L, PANX1, PARP11, PARP12, PARP14, PARP15, PARP9, PBDC1, PEX11B, PFDN6, PHF11, PHKB, PHTF1, PLEKHG1, PLEKHM3, PLK3, PML, POPDC2, PPP2R2A, PPP2R5D, PRPF3, PRPF38A, PSMB10, PXK, QPCTL, RAB2B, RAB37, RAB40C, RABGGTB, RAD52, RASGEF1A, RASGEF1B, RBBP6, RBM43, RBM8A, RHBDL1, RIGI, RNF138, RNF139, RNF213, RSAD2, RTP3, RTP4, RUFY3, SAMD9L, SAMHD1, SASS6, SCARB2, SCLT1, SCYL1, SDR39U1, SENP8, SH3GLB2, SHFL, SIDT2, SIGLEC1, SIKE1, SIMC1, SLC10A6, SLC25A22, SLC26A2, SLC3A1, SLC48A1, SLC9A8, SMC2, SNX6, SOCS1, SPG11, SPIN1, SREBF2, SRSF10, SSBP2, ST6GALNAC4, STARD10, STARD13, STAT1, STAT2, STAT5A, STEEP1, STRIP2, STX12, STX6, SYNJ2BP, TAF11, TAGLN, TATDN1, TBC1D16, TBK1, TDRD3, TDRD7, TEDC2, TENT2, TENT4A, TENT5A, TERF2IP, TET2, TFF1, THAP11, TIFA, TLK2, TMCC3, TMEM131L, TMEM229B, TMEM41A, TNFSF10, TNIP1, TOR1B, TP53I13, TRAF7, TRIM21, TRIM22, TRIM25, TRNAU1AP, TSC22D2, TST, TTC13, TTC31, TTC33, TTLL6, TYW2, UBA7, UGCG, USP15, USP25, VAV3, VDR, VPS13A, VPS13C, WDR37, WDR41, WDR44, WDR5, WDR55, WDR7, WSB2, XRCC6, ZBP1, ZBTB18, ZCCHC2, ZDHHC9, ZNF175, ZNF23, ZNF511, ZNF597, ZNF615, ZNF618, ZNF668, ZNFX1, ZSCAN23, ZSWIM4

Column: mmc7.xlsx-TableS6-Unnamed_24
Caption: We performed MEGENA on the transcriptomic data corresponding to each sex (Tables S5 and **S6**)  Table S6. Male ferrets: MEGENA network module composition, related to Figure 4
Genes (204): ABHD14B, ACAD11, ACTR5, ACTR8, ADAMTS14, ADRA1B, AGAP2, AHR, AHRR, AMIGO3, ANKRD22, ANO8, AOAH, APOL5, ARL14, ATAD1, ATF3, ATXN7L3B, AXL, BACE1, BAG3, BAIAP2, BAK1, BATF2, BATF3, BBS9, BCL9, BLM, BLOC1S5, BMAL1, BMF, BRI3BP, BST2, C17orf58, CACNA1H, CANT1, CCDC190, CD81, CDC14A, CDC14B, CDV3, CELF2, CFAP298, CLCN1, CLGN, CLINT1, CMYA5, CREB5, CYREN, DDX24, DDX60, DLGAP4, DNAAF8, DNAJB1, ELF4, EPSTI1, ETFDH, ETV7, FAM171A1, FAR2, FARP2, FBXO32, FGL2, GADD45B, GALT, GATAD2A, GID4, GNA14, GPR33, GRIPAP1, GRTP1, GSDMD, GSPT2, GTF2B, H1-0, HCFC1, HES4, ICAM1, IER3, IFI27, IL15, IL4R, INPP5F, IQSEC2, IRF1, L1CAM, LDLRAD4, LGALS3BP, LLGL2, LRIG1, LRP10, LRRC57, LSM6, LY9, LYL1, MAN1A1, MANBA, ME1, MGAT2, MLC1, MLXIP, MPI, MPLKIP, MRPS27, MTRES1, MUC1, MYO16, NFS1, NHLRC1, OAS2, OASL, OTULINL, P2RX4, P2RY11, PACS1, PARM1, PBX4, PDE3B, PDE4B, PDSS1, PPFIA3, PPP6R1, PSAT1, PSMB8, PSMB9, PSME1, PSME2, PTK2, RAB11A, RAB29, RAB32, RAVER1, RBCK1, RERE, RET, RFWD3, RFX2, RIMS3, RNF20, RORA, SAMD4A, SAT1, SAYSD1, SECTM1, SHLD2, SIAH2, SLAMF8, SLC11A2, SLC22A7, SLC25A29, SLC25A48, SLC30A1, SLC35C1, SLC35D2, SLC6A13, SNTB1, SPART, SPPL3, ST8SIA6, STING1, STOML1, SV2A, SYNGAP1, SYS1, SYTL1, TACC2, TACO1, TAGAP, TAP1, TAPBP, TAPBPL, TBC1D2B, TBC1D31, TCHP, TCTN3, TIGD4, TK2, TMBIM1, TMEM128, TMEM140, TMPRSS2, TNFAIP6, TNFSF15, TOR3A, TRAFD1, TRANK1, TRIM38, TRIM5, TSPAN2, TTC9C, TTLL8, UBE2L6, UBE2Q1, UBE2Z, USF1, VTA1, VWCE, WARS1, WDR25, WDR86, WFS1, ZC3H4, ZSWIM1, ZSWIM7

Column: mmc7.xlsx-TableS6-Unnamed_25
Caption: We performed MEGENA on the transcriptomic data corresponding to each sex (Tables S5 and **S6**)  Table S6. Male ferrets: MEGENA network module composition, related to Figure 4
Genes (162): ABHD8, ACAP3, ACOD1, ACYP2, AFF1, AGAP3, AHDC1, ALDOC, ARCN1, ARHGAP1, ARHGAP24, ARHGAP26, ASPSCR1, ATN1, ATXN7, B3GNT2, BAZ1A, BLTP1, BPNT1, CACUL1, CAPNS1, CASP7, CASTOR1, CBX1, CCDC107, CCDC186, CCDC90B, CCNJ, CD274, CD47, CFLAR, CHMP5, CHST14, CISD3, CLEC2B, CNOT4, CNOT8, CPT2, CREBRF, CRYZL1, CSF1, DCUN1D4, DHCR7, DUSP7, DYNLT1, ELF2, ELMO2, ENOPH1, ENTPD4, ETFBKMT, FAM3C, FBXO3, FCHO1, FDPS, FH, FMNL2, FYB1, GMPPA, GPATCH8, GPBP1L1, GPC1, GPR141, H3-3B, HACD1, HADHA, HCAR1, HERC3, HIVEP1, HPS3, HSD17B6, HUS1, HYAL2, IKZF5, IL13RA1, IL17REL, IL27, IL6, IRF2BP2, IRF5, ISG20, IST1, ITPRID2, JAK2, KCNE3, KCNMB4, KIF3A, KPNA4, KYAT1, LMO2, LRRC24, MAP3K8, MARCHF1, MCL1, MCU, MKLN1, MORC3, MRFAP1L1, MRPS30, MSN, NCAPD3, NIT2, NMRK1, NPDC1, NTAN1, NUCB2, NUDT15, NUDT9, OGFOD1, OLR1, OSBPL9, OXCT1, OXLD1, PABIR1, PAIP1, PCNX1, PELI1, PEX6, PLSCR5, PPP4R4, PRCC, PRDM1, RAB11FIP4, RAD18, RBP7, REXO2, RIMOC1, RIPK2, RUSC1, SDHAF1, SECISBP2, SELL, SH2D1B, SKIL, SLC25A42, SLC35B2, SLC37A1, SLC71A1, SLF1, SP100, SRGAP2, TASL, THRAP3, TLR8, TM9SF2, TMEM134, TNFAIP3, TNFSF13B, TNIP3, TOR2A, TRAPPC11, TSPAN5, TXNL4B, UBE2A, VAPA, VASH2, VMA22, WDHD1, WIPF1, YWHAZ, ZNF174, ZNF529, ZNF654

Column: mmc7.xlsx-TableS6-Unnamed_26
Caption: We performed MEGENA on the transcriptomic data corresponding to each sex (Tables S5 and **S6**)  Table S6. Male ferrets: MEGENA network module composition, related to Figure 4
Genes (79): AGPAT5, ANKRD13B, ARF6, ATF7IP, BLOC1S6, C21orf91, C9orf72, CASP10, CASP8, CEP170, CHD1, CLEC2A, CLEC2D, CLPP, COG7, CRACR2A, CSGALNACT2, DIPK1B, DOCK10, DOCK4, DRAP1, DUSP2, ECHS1, EFR3A, ETNK1, ETV2, GNB4, GPAA1, HDAC10, HMOX2, IDH3A, INSL6, INTS12, ITGA4, KANSL3, KCNAB3, MAPK8IP1, MARF1, MAT2B, MED25, MRPS2, MTA1, MXD3, MYPOP, P2RY1, PDLIM5, PIK3AP1, PIK3CA, PLEKHF2, PPP1R21, PRPF31, PTOV1, PWWP2A, RABL3, REEP4, RIPK1, S100A1, SAMD15, SCAP, SFMBT1, SLX4IP, SMIM15, SNX21, SPAG17, STUB1, STX5, TAB3, TBP, TMED8, TMEM214, TONSL, TRAPPC4, USP12, VCPIP1, VPS37A, VPS54, YAF2, ZNF641, ZNHIT2

Column: mmc7.xlsx-TableS6-Unnamed_27
Caption: We performed MEGENA on the transcriptomic data corresponding to each sex (Tables S5 and **S6**)  Table S6. Male ferrets: MEGENA network module composition, related to Figure 4
Genes (54): AP3D1, ARL5A, ATG13, AUP1, BLMH, BRD2, CBR4, CCDC154, CEP70, CNIH1, CS, CTDP1, CXXC1, DUS4L, EIF2A, EIF3A, ELAC1, EXOC7, FAM120A, GPR180, HAT1, IPO7, ITGB7, KIAA0586, MECP2, NAA15, NNT, PIF1, PKP4, PLEKHA8, POLA1, PPAT, PRRC1, RMDN2, SDAD1, SGPP1, SIN3B, SLC20A1, SLC41A2, SQSTM1, SRP72, SUPT5H, TAF9B, TMEM138, TMPO, TOPBP1, TYK2, UGDH, UNK, USP19, WEE1, ZC3H3, ZFP64, ZW10

Column: mmc7.xlsx-TableS6-Unnamed_28
Caption: We performed MEGENA on the transcriptomic data corresponding to each sex (Tables S5 and **S6**)  Table S6. Male ferrets: MEGENA network module composition, related to Figure 4
Genes (47): ADAMTSL5, AZI2, B3GALNT2, CASZ1, CCDC134, CCDC61, CDK19, CPEB3, CTSO, DMD, ELF1, ELMO1, ERC1, EVA1B, EZR, FLI1, GANC, GET4, GLIPR1, GSE1, H2AZ2, INTS5, KRT8, MCM9, MRPS31, ORC2, PAN2, PARP4, PGM2L1, PMPCA, RFESD, RICTOR, RXYLT1, SEC23A, SEC31A, SETDB1, SLC26A6, SSR2, ST8SIA4, TMEM147, TPRN, TRIM56, UBN2, WDFY1, ZC3HAV1, ZNF581, ZNF628

Column: mmc7.xlsx-TableS6-Unnamed_29
Caption: We performed MEGENA on the transcriptomic data corresponding to each sex (Tables S5 and **S6**)  Table S6. Male ferrets: MEGENA network module composition, related to Figure 4
Genes (18): CD163, CD86, CEP135, LIPA, LY86, MANSC1, ME2, PPP2R1A, RASL11A, REEP3, RGS1, RIN2, SLC35F5, SLC8A1, ST7, TBC1D12, TLR1, TM2D2

Column: mmc7.xlsx-TableS6-Unnamed_30
Caption: We performed MEGENA on the transcriptomic data corresponding to each sex (Tables S5 and **S6**)  Table S6. Male ferrets: MEGENA network module composition, related to Figure 4
Genes (16): AGL, BCAP31, BCORL1, CHD7, CIAO2B, HYKK, KAT7, LMBR1, LPIN1, PDE4C, RALGAPA2, STK38, TPRA1, TRIM33, UBE2S, ULK4

Column: mmc7.xlsx-TableS6-Unnamed_31
Caption: We performed MEGENA on the transcriptomic data corresponding to each sex (Tables S5 and **S6**)  Table S6. Male ferrets: MEGENA network module composition, related to Figure 4
Genes (217): ABRAXAS1, ADAM9, AP1S3, ARMC2, ATG4C, ATM, ATOSA, ATP6V0A2, ATRX, BANK1, BBOF1, BRCA2, BRMS1L, BTLA, C11orf65, C1GALT1, C5orf22, CAAP1, CASD1, CCDC181, CCDC32, CCDC50, CCNG2, CCSER2, CD1C, CD1D, CDADC1, CDC42EP4, CDCA7L, CFAP69, CHEK2, CHRNE, CIBAR1, CLASP2, CNOT7, CNR2, CNTNAP5, COIL, COL11A2, CTIF, DCAF17, DDHD1, DIABLO, DIPK2A, DNAI7, DNAJC24, DPH6, EDA, EGR3, EIF2AK3, ENPP1, EXOSC8, FAM81A, FANCB, FCER2, FER, FIG4, FOCAD, FUCA1, GLCCI1, GLDC, GOPC, GPR15, GRAMD1C, GTF3C3, HACD2, HELQ, HLA-DOA, IL7, IMP4, IPO8, IQCB1, IRF4, ITPR2, JAM2, KCNN2, KCTD3, KIAA1328, KLHL13, KPNA1, LBH, LINS1, LMAN1L, LRTM3, LYRM1, MAP3K1, MAP4K5, MAPDA, MAPK8, MAPK9, MEAF6, MEF2C, MIGA1, MIOS, MIS18BP1, MNS1, MORN3, MRAP, MREG, MTF2, MTIF2, MTRF1, MYOM1, N4BP2L1, NAA16, NDC80, NR1D2, NSUN3, OCLN, OSGEPL1, OTUD3, P2RY10, PARN, PAXBP1, PDK1, PER2, PGRMC2, PHOSPHO2, PLEKHA5, PMS1, PMS2, PODXL, POFUT1, POGLUT1, PPIL6, PPP2R3A, PPP3CB, PPP3CC, PRPF40A, PSD2, PTPN22, PTPRT, PYGO1, RAD17, RASGRP3, RCBTB1, RDH10, RESF1, RETREG1, RHOQ, RPUSD2, RUBCNL, S100PBP, SANBR, SCNM1, SCRN3, SEPTIN3, SESN1, SETBP1, SLC16A10, SLC24A5, SLC4A7, SLC66A3, SMC6, SNX4, SORBS3, SPICE1, SPMAP2, ST7L, STK26, STRBP, SUGCT, SUPT7L, TAF15, TAF1A, TBC1D4, TBC1D9, TBCK, TC2N, TCAIM, TEC, TERF1, TEX9, TFRC, THAP6, THOC5, THRB, TMEM161B, TMEM209, TMEM216, TNFRSF13B, TOGARAM1, TRIP10, TRMT10B, TRMT61B, TRPM7, TSPAN7, TSPYL5, TTC14, TULP3, UBL3, UBLCP1, UNC13C, UXS1, WBP2NL, WDR64, WDR72, WDR75, YAE1, ZBED5, ZBTB26, ZBTB46, ZC3H14, ZCCHC7, ZFAND1, ZFP2, ZMPSTE24, ZMYM1, ZNF354C, ZNF365, ZNF383, ZNF41, ZNF420, ZNF454, ZNF527, ZNF644, ZNF790

Column: mmc7.xlsx-TableS6-Unnamed_32
Caption: We performed MEGENA on the transcriptomic data corresponding to each sex (Tables S5 and **S6**)  Table S6. Male ferrets: MEGENA network module composition, related to Figure 4
Genes (127): ABL2, ACACA, ACVR2B, ADAMTS6, AFF3, AGO1, ALDH6A1, ANKLE2, API5, ARHGAP35, ARMH3, ATP8A1, BACH2, BAZ1B, BMPR1B, BRCC3, C2CD3, CBLB, CCDC6, CCDC62, CCDC88C, CCSAP, CHD6, CHIC1, CNOT9, CPSF6, CSTF2T, DHX33, DVL2, DYNC2H1, EDC3, EPHB4, FBXL17, FER1L5, FGD1, FIP1L1, FOXO1, GATB, GTF3C4, HIC2, HLCS, HORMAD1, HSD17B11, IKZF3, IL17RD, ITGB3BP, ITPR3, KAT6B, KDM2B, KIAA1549, KIAA1958, KLHL11, KLHL42, LANCL1, LARP1, MAN2A2, MGAT5, MKRN2, MMGT1, MRS2, MSI2, MTOR, MYEF2, NAP1L3, NAPEPLD, NEK9, NEU3, NIPAL3, NLRC3, OXSR1, PCDH19, PDE6D, PDP1, POLR3B, PRKCE, PRR29, RAB39B, RALGPS2, RASGRP1, RNF150, RNF17, RNF4, RTL6, RUBCN, SBK1, SEMA4F, SEMA4G, SLC35B4, SLC35E3, SLC38A1, SLC7A1, SLC7A6, SLC9A7, SMARCC1, SMIM14, SNX30, SPTBN1, ST6GAL1, STARD9, TANGO6, TBL2, THNSL1, TIGD1, TM2D3, TMEM245, TMEM44, TNPO3, TRAPPC3, TRIB3, TTC28, TUBGCP3, UBE2J2, URB1, USP13, USP49, VASN, VSIG4, WDR82, WFIKKN1, XKRX, XTBD1, ZDHHC21, ZDHHC23, ZNF169, ZNF609, ZNF831, ZSCAN16

Column: mmc7.xlsx-TableS6-Unnamed_33
Caption: We performed MEGENA on the transcriptomic data corresponding to each sex (Tables S5 and **S6**)  Table S6. Male ferrets: MEGENA network module composition, related to Figure 4
Genes (129): ABCE1, ABRAXAS2, AMN1, AP3S1, ARL13B, BRD7, BRIX1, BROX, CAPN7, CAPRIN1, CARNMT1, CCDC138, CCDC66, CCNC, CCNH, CDC40, CENPC, CENPQ, CEP44, CEP57L1, CETN3, CHAC2, CPAP, CUL5, CWC27, DBT, DENR, DIS3, EFCAB7, EIF3J, ERLEC1, ESCO2, ESD, ESF1, EXOC6, FAAP24, FAM133B, FRA10AC1, GFM1, GLMN, GNPDA2, GNPNAT1, GPALPP1, GPR160, GRSF1, GTPBP10, HAUS2, HAUS3, HSF2, HSPA13, HYLS1, ICE2, IFT81, IMMP1L, JKAMP, L2HGDH, LNX1, LYAR, MANEA, METTL5, MEX3C, MIMS1, MPHOSPH10, MRE11, MRPS35, NAA35, NAE1, NFYB, NLN, NMD3, NOL11, NUDCD2, OBI1, ODR4, OPA1, ORMDL1, PCMTD1, PDIK1L, PHAX, PIBF1, PNPLA8, POLR2B, PPP2R3C, PPP4R3A, PPWD1, PRMT3, PSIP1, PUS7L, RAB33B, RCN2, RDH14, RHOT1, RMI1, RNGTT, RNMT, SAMTOR, SENP6, SEPTIN7, SLC25A14, SLC25A46, SLC35A3, SLC35B3, SMC3, SNX14, SSB, STRAP, SUV39H2, SYNC, TAF1D, TAF9, TCEA1, TFAM, THAP12, TMEM168, TMEM70, TOP2B, TRIM59, UBE2J1, UBE2Q2, USP1, USP16, UTP23, VPS50, YEATS4, ZCCHC9, ZGRF1, ZNF277, ZNF280D, ZNF569

Column: mmc7.xlsx-TableS6-Unnamed_34
Caption: We performed MEGENA on the transcriptomic data corresponding to each sex (Tables S5 and **S6**)  Table S6. Male ferrets: MEGENA network module composition, related to Figure 4
Genes (823): AAAS, AAGAB, AAMP, AASDH, ABCB7, ABCC5, ABCD3, ABCD4, ABHD16A, ABHD17C, ACHE, ACTB, ADAP1, ADRM1, AEBP2, AGPAT2, AGPAT4, AGTRAP, AIG1, AIP, AKAP8, AKAP9, ALG6, AMT, ANAPC1, ANAPC4, ANGEL1, ANKRD28, ANKRD39, ANXA1, ANXA11, ANXA3, ANXA5, ANXA7, AP1M1, AP5M1, APBA3, APC2, APLNR, APPL1, ARF1, ARHGAP27, ARHGAP30, ARHGAP4, ARHGAP9, ARHGEF6, ARL10, ARPC2, ARPC4, ARRDC2, ARSA, ASNS, ASNSD1, ASRGL1, ATE1, ATG101, ATG4D, ATL2, ATP13A2, ATP6AP1, ATP6V0C, ATP6V0D1, ATP6V1B2, ATP6V1H, ATXN1, ATXN7L2, AXIN1, BAG5, BAIAP2L1, BAIAP2L2, BBS10, BBS7, BCL2A1, BCL3, BCL7C, BIN3, BKGD, BLTP2, BMAL2, BRD9, BRIP1, BRME1, C11orf68, C14orf119, C17orf75, C18orf21, C18orf54, C19orf25, C1orf52, CA5B, CACNB2, CAD, CAGE1, CALU, CAMK2D, CAPG, CARD19, CARF, CBARP, CBX5, CC2D1B, CCAR2, CCDC120, CCDC150, CCDC157, CCDC43, CCDC9, CCRL2, CD160, CD59, CD63, CDC23, CDHR3, CDIPT, CDK8, CEBPZ, CEL, CENPU, CEP128, CEP162, CEP170B, CEP192, CEP250, CEP290, CEP41, CEP57, CEP89, CFAP20, CFAP97, CHAMP1, CHCHD7, CHD1L, CHI3L1, CHMP7, CHST13, CIAPIN1, CIB2, CILK1, CIRBP, CLIC1, CLN8, CLPB, CLPTM1L, CMTM7, CNN2, CNOT2, CNPY4, CNTF, CNTNAP1, COA7, COL17A1, COMT, COP1, CORO1A, COTL1, CPSF3, CRCP, CROCC, CSE1L, CTDSPL2, CUBN, CWF19L1, CYBA, CYBC1, CYP2R1, DAG1, DAPK3, DARS1, DBNDD2, DBNL, DCDC1, DCST2, DDX20, DDX46, DDX52, DECR2, DEDD2, DENND10, DENND1B, DEPP1, DERL1, DGCR8, DGKE, DHRSX, DHX29, DLG1, DLG3, DNAAF1, DNAH17, DNAJC2, DNM1L, DOT1L, DPF2, DROSHA, DTX2, DTX3, DUS3L, DZANK1, E2F5, ECHDC3, EDEM2, EFHD2, EFR3B, EHBP1L1, EHD1, EI24, EIF2AK4, EIF2B5, EIF4EBP1, EIPR1, ELP1, ENTR1, EPN1, EPS8L1, ERBB2, ERCC8, ERGIC3, ERI1, ERI2, ERLIN2, ETAA1, EXOG, EXOSC3, EXTL2, FAM110A, FAM120C, FAM149B1, FAM161A, FAM168A, FAM174A, FAM222B, FASTKD5, FBXO46, FBXW5, FGD6, FGGY, FGR, FHIP2B, FHL3, FLVCR1, FOLH1, FPGS, FPGT, FRMD8, FSAF1, FXR2, FZR1, G0S2, G2E3, GAA, GALC, GALNT11, GALNTL5, GART, GCFC2, GDPD3, GEMIN6, GET1, GFPT2, GGA1, GGCX, GGH, GLCE, GLIPR2, GMFG, GNA15, GNAI2, GNB2, GNL2, GNPAT, GNPDA1, GNPTAB, GOLM2, GPAM, GPBAR1, GRK2, GRN, GSTCD, GTF2I, HACD3, HACL2, HAUS1, HAUS8, HCK, HCLS1, HCRTR1, HDGF, HDHD2, HEATR3, HEATR5B, HEATR6, HEMK2, HGS, HIBCH, HMG20A, HMGCR, HOOK1, HOOK2, HSF4, HSPA4L, HSPA9, HSPB1, HTATIP2, IARS2, ICE1, IER5, IGHMBP2, IL17RA, IL1RN, IL40, IL9R, ING5, INO80E, INPP5J, INTS13, INTS2, INVS, IP6K2, IPO9, IPPK, ITGA8, ITGB2, ITPKC, ITPRIP, KCNIP2, KCNQ1, KCTD13, KCTD6, KDELR3, KIAA2013, KICS2, KLF15, KLHL36, LAMTOR1, LAMTOR4, LAMTOR5, LAPTM5, LARP4, LCA5, LCMT2, LEMD2, LENG1, LEPROTL1, LITAF, LMAN2, LMNTD2, LNX2, LPCAT3, LRCH3, LRP5, LRRC42, LRRC47, LRRCC1, LSM10, LSP1, LST1, LTN1, LYSMD1, MAMDC4, MAN1B1, MAP2K2, MAP3K10, MAP3K11, MAP4K3, MAP6D1, MAPK14, MAPK3, MAPKAPK5, MARS2, MATCAP2, MBOAT7, MBTPS1, MCUR1, MDFIC, MED16, MED17, MED20, MED6, MED8, MEGF11, METRNL, METTL15, MFAP1, MFNG, MFSD1, MFSD12, MFSD8, MGAT1, MID1IP1, MIEN1, MISP, MLH1, MMUT, MOB3A, MOCS3, MORN1, MPDU1, MPHOSPH9, MPZL3, MRFAP1, MRPL16, MRPL24, MRPS10, MSH2, MTCH1, MTFMT, MTMR14, MTO1, MUL1, MVB12A, MVP, MYBPC2, MYH9, MYNN, MZF1, NAA50, NADK, NAPA, NDRG3, NDUFAF5, NEMF, NET1, NFAM1, NFE2, NFKBIA, NFKBIB, NFXL1, NFYC, NIPA1, NOA1, NOAZFP, NOL8, NOL9, NOM1, NOP9, NOX1, NR1H2, NR2E1, NSMCE4A, NT5DC3, NTAQ1, NUDT12, NUDT13, NUDT19, NUDT3, NUP133, NUP155, NUP50, NUP58, OCEL1, OLFML3, ORAI3, OS9, OSER1, OSGIN1, OTUD6B, P4HA2, PAAF1, PACSIN2, PACSIN3, PAK1IP1, PATJ, PCGF6, PCM1, PCMT1, PDCD6, PDLIM2, PDS5A, PDZD9, PEG3, PEX26, PEX3, PGAP2, PGBD1, PGS1, PHACTR4, PIGC, PIGX, PITRM1, PKN1, PLA2G4A, PLA2G7, PLCB3, PLEKHG6, PLEKHN1, PLEKHO2, PLIN3, PMF1, PMPCB, PNPLA6, POLDIP3, POLM, POLR2E, POMT1, POMT2, PPP1R13B, PPP1R9B, PPP2R3B, PPT1, PRDM4, PRDX5, PREB, PRIM1, PRKDC, PRKX, PRMT2, PROP1, PRPF6, PRR12, PRR13, PRSS53, PSD4, PSME3IP1, PSTPIP1, PTBP2, PTGS1, PTMS, PTPDC1, PTPRE, PTTG1IP, PUM1, PURG, PXMP4, PXN, QRICH2, QSER1, RAB20, RAB22A, RAB2A, RAB35, RABAC1, RABEP2, RAD51C, RADIL, RALB, RALBP1, RALY, RARA, RARS2, RASSF7, RBBP7, RBFOX2, RBM22, RBM28, RBM42, RBM45, RBM46, RBMX2, RCE1, RDH5, RDX, RECQL, RELL2, RELT, RER1, REV1, RGS19, RGS3, RHBDD2, RHOA, RHOC, RHOG, RIBC1, RIC3, RINT1, RIOX2, RLIG1, RNASE6, RNF130, RNF220, RNF32, RNF41, RNFT1, RNH1, ROM1, RPAP3, RPP21, RPS6KC1, RRAGB, RTF2, RTN4IP1, RUNX1, RUSF1, RYR2, SART1, SART3, SBF2, SCAMP1, SCAMP2, SCML1, SDE2, SEC61A2, SELENOI, SELENOS, SELP, SEPSECS, SERPINA1, SETD4, SETX, SF3B2, SFXN1, SFXN4, SH3BGRL3, SHKBP1, SHROOM2, SIRT2, SIRT6, SKP2, SLC10A7, SLC16A3, SLC18B1, SLC25A27, SLC2A6, SLC35A2, SLC35H1, SLC38A10, SLC39A7, SLC3A2, SLC45A4, SLC46A1, SLC61A1, SLC66A2, SLC9A5, SLC9A6, SMARCAD1, SMC4, SMC5, SMIM12, SMPDL3A, SMS, SMYD4, SNAP29, SNAPC1, SNAPC3, SNX12, SNX20, SNX22, SNX24, SOCS3, SOWAHD, SPATA31H1, SPATA7, SPDL1, SPECC1L, SPI1, SPRYD3, SRBD1, SRF, SRFBP1, SRPK1, SRRD, SRSF11, SRSF3, STAG1, STARD4, STAT5B, STK24, STK3, STK32C, STK40, STRADA, STX4, SUPT4H1, SURF6, SUZ12, SYDE1, TAF12, TAF1C, TAF2, TARBP1, TASOR, TAX1BP3, TBC1D20, TBCB, TBCE, TCF12, TCIRG1, TCP11L1, TEAD2, TEDC1, TERF2, TEX10, TEX14, TFAP4, TFB1M, TFIP11, TGFB1, THOC1, TICAM1, TIMELESS, TIMM8B, TIMM9, TIMMDC1, TLE3, TLN1, TLNRD1, TLR3, TMC8, TMEM115, TMEM127, TMEM184B, TMEM185B, TMEM208, TMEM268, TMEM62, TMEM67, TMEM92, TMOD3, TMTC3, TNF, TNFRSF1B, TNFSF14, TNIP2, TOLLIP, TOR4A, TP53BP1, TPM1, TPP2, TRADD, TRAF1, TRAK1, TREM2, TRIM66, TRIM8, TRIOBP, TRIR, TRPC1, TRUB1, TSC22D4, TSEN2, TSGA10, TSLIG3B, TSLIG3C, TSPAN14, TTC21B, TTI1, TTI2, TTYH3, TUBE1, TUBGCP5, TVP23B, TWSG1, TXLNA, TXLNG, TYROBP, UBA2, UBA5, UBAP2L, UBQLN4, UBXN1, UNC119, UPP1, UQCRC1, URB2, URGCP, URI1, USHBP1, USP31, USP37, USP51, USP54, VASP, VEZT, VGLL4, VPS16, WBP11, WDPCP, WDR11, WDR20, WDR35, WDR36, WDR91, WRN, WWC3, XAB2, XPO4, XPOT, XRN2, YARS2, YEATS2, YJU2, YLPM1, ZBBX, ZBTB39, ZBTB7A, ZBTB7B, ZC3H8, ZCCHC4, ZDHHC3, ZFHX2, ZFTRAF1, ZKSCAN8, ZMYM4, ZNF134, ZNF154, ZNF2, ZNF219, ZNF274, ZNF329, ZNF331, ZNF335, ZNF345, ZNF346, ZNF451, ZNF467, ZNF469, ZNF554, ZNF572, ZNF577, ZNF606, ZNF674, ZNF7, ZNF711, ZNF770, ZNF784, ZNF787, ZNF789, ZNF793, ZNF829, ZNF835, ZNF837, ZNF865, ZYX

Column: mmc7.xlsx-TableS6-Unnamed_35
Caption: We performed MEGENA on the transcriptomic data corresponding to each sex (Tables S5 and **S6**)  Table S6. Male ferrets: MEGENA network module composition, related to Figure 4
Genes (186): ABLIM1, ACLY, ADCY3, AGPAT3, ALAS1, ALDH9A1, ALPK1, ANKRD24, ANKS1A, APPL2, AQP3, ARFIP2, ARHGAP29, ATXN10, B3GLCT, BBS2, BRI3, BTG1, BUB3, BZW1, C1QB, C1QC, CAMK1D, CARS1, CAT, CAVIN3, CCDC24, CD99, CDC25B, CDC7, CDIN1, CDKL2, CELA1, CEP120, CEP78, CERS4, CLCN4, CLDN25, COQ3, CPAMD8, CPLANE2, CRYBG2, CSF3R, CTPS2, CUL1, DAAM1, DEDD, DIPK1A, DNAJC17, DNAL4, DNMT3A, DOCK3, DSE, DYRK2, EHHADH, EIF2B3, EIF4G1, ELK3, EPHB6, ETS1, FAIM, FAM107B, FAM114A1, FBXO22, FBXO7, GDI1, GFI1, GMNN, GPATCH3, GPR52, GRAMD1B, GSPT1, HACL1, HIRA, IARS1, IGSF10, IL15RA, ILF3, INPP1, INSR, KIAA1191, KRT10, KRT80, LAPTM4B, LIN9, LRBA, LRRC1, LRRC59, LSM11, LTBP4, LTBR, LY96, MADD, MAGED1, MAP10, MAP4K4, MCM7, MCOLN3, MIF4GD, MOB3B, MPP7, MRPL39, MRTFB, MTMR2, NCSTN, NEK3, NFATC2, NIPSNAP1, NOTCH1, NR4A1, NRN1, NUCB1, NUP107, NUP210, PARP16, PBX2, PDCD4, PEX1, PEX11A, PHKA2, POGK, POLA2, POLG2, POU6F1, PPP1R26, PRMT6, PRNP, PSPH, PTCH1, PTCHD4, RAD51, RASSF8, RBBP4, RHBDF2, RRAS, RRAS2, RTN4RL1, RUNX2, RYR1, SBNO2, SCPEP1, SEC22A, SEPTIN11, SERPINB2, SERPINB9, SERPING1, SGSM2, SH2D3C, SLAIN1, SLAMF1, SLC11A1, SLC25A11, SLC31A1, SLC9A9, SPAG1, SRPRB, STARD5, STIL, SYNPO, TCF7L2, TDRD9, TFE3, THAP1, THOC3, TMEM109, TP53BP2, TRIB2, TSPAN3, TTC39C, TTF2, TXN2, UNG, VAC14, VWA5A, WDR13, WRNIP1, ZCWPW1, ZNF140, ZNF354A, ZNF516, ZNF639, ZNF652, ZNF677, ZNF683, ZSWIM9, ZXDC

Column: mmc7.xlsx-TableS6-Unnamed_36
Caption: We performed MEGENA on the transcriptomic data corresponding to each sex (Tables S5 and **S6**)  Table S6. Male ferrets: MEGENA network module composition, related to Figure 4
Genes (103): ABCB9, ACBD3, AFTPH, AKIRIN1, AKR7A2, ANKRA2, AP4S1, APAF1, ATG12, BCL10, BLOC1S2, BRAP, BTBD7, CAB39L, CARM1, CEP164, CLPX, COMMD9, COPS7A, CPEB2, CPPED1, CRHBP, CTTN, CWC22, DCHS1, DCPH1, DDRGK1, DNAJB9, EMC1, ENO3, FAM135A, FBXO28, FGFR1OP2, FNIP1, GABPB1, GDAP2, GIN1, GLYR1, GPA33, GPATCH2L, HMGXB4, HNRNPU, HTR3B, INTS4, INTS8, IWS1, KCTD5, KTN1, LMBRD1, MAP1S, MB, NCBP1, NIT1, NRBF2, NUP42, OGFOD2, OGFRL1, OSTM1, PAOX, PIEZO1, PIWIL4, PPP1R15B, PTRHD1, PUDP, QTRT1, RAB12, RAP1GDS1, RASAL1, RNF145, RNF26, RPRD1B, RRAGC, RSPRY1, SAMD14, SAR1B, SEC23IP, SERPINB7, SLU7, SNW1, SPRTN, SRR, STMN3, STRN3, SUN2, SUPT20H, SUV39H1, SWT1, THAP5, TMED7, TMEM184C, TMEM87A, TNK2, TOR1AIP1, TOX4, TRAPPC9, TXNDC15, UPF2, USP38, USP8, VPS45, WDR33, XPO1, ZNF143

Column: mmc7.xlsx-TableS6-Unnamed_37
Caption: We performed MEGENA on the transcriptomic data corresponding to each sex (Tables S5 and **S6**)  Table S6. Male ferrets: MEGENA network module composition, related to Figure 4
Genes (51): ACAP1, AKAP8L, ANKRD49, ANKS3, ANKZF1, AP3M1, ARL15, ASCC3, ATG4B, ATP5F1C, B4GALNT4, BGLAP, BRAT1, CTC1, DENND1C, DISP1, EFEMP2, FAM114A2, FASTK, GTF2H1, GTF3C1, IMPA1, KAT8, KRTCAP3, MIB2, MUS81, NAPRT, NUDCD3, PCID2, PEX14, POFUT2, PURA, RBFA, RBM10, RIC8A, RPS6KB2, RRAD, RXRB, S1PR1, SCYL3, SHARPIN, SLC33A1, SNRNP70, TBC1D10C, TREX2, ULK3, WRAP53, ZBTB48, ZNF576, ZNF692, ZNF875

Column: mmc7.xlsx-TableS6-Unnamed_38
Caption: We performed MEGENA on the transcriptomic data corresponding to each sex (Tables S5 and **S6**)  Table S6. Male ferrets: MEGENA network module composition, related to Figure 4
Genes (71): ACSM3, ADCK2, ADGRV1, AKAP11, AKAP3, ALS2, ANKRD17, ARGLU1, ARHGAP5, ATR, C1orf74, C2orf69, CDC27, CDKL5, CEP295, CEP85, CHGA, DMTF1, DNAJC16, DOP1A, DUSP19, EPM2AIP1, ERCC6, FBXL15, FNBP1L, FNDC3A, GEMIN5, JADE1, KLHL15, LATS1, MANSC4, MOB1B, MTERF1, MTMR12, MTR, NBEA, NHLRC3, NR2C1, NSD3, PCGF3, PGLS, PHC2, PIK3C2A, PITPNC1, PKN2, POLH, POLR3A, POLR3F, PRP4K, RALGAPA1, SLC39A1, TAF5, TCERG1, THADA, TMEM87B, TRDMT1, TUT4, UFL1, UTP25, YIF1A, YIPF3, YTHDC2, ZBTB11, ZDHHC17, ZFP30, ZMYM6, ZNF10, ZNF215, ZNF268, ZNF397, ZYG11B

Column: mmc7.xlsx-TableS6-Unnamed_39
Caption: We performed MEGENA on the transcriptomic data corresponding to each sex (Tables S5 and **S6**)  Table S6. Male ferrets: MEGENA network module composition, related to Figure 4
Genes (100): AHSP, ALAD, ALAS2, AMFR, ANP32E, ASB1, ASCC2, ASIC4, BIRC2, BPGM, CALCOCO1, CDIP1, CDK2AP1, CDKN3, CDR2, CLUH, CUL4A, CYB5A, DMAC2L, DMTN, DNAJA4, DYRK3, EGR2, EIF2AK1, ELAVL1, EPB41, FAM117A, FBXO31, FECH, FHDC1, FKBP8, FRRS1, FUBP3, GCH1, GNA12, HBB, HBQ1, HBZ, HDIP1, HMGCL, JAZF1, KEL, LDHD, LGALS1, MACO1, MARCHF3, MED28, MFHAS1, MICAL2, MPP2, MRPL14, NAA30, NANP, NCOA4, NDUFS3, NGEF, NSD2, NUP214, PABPC3, PAM16, PAQR9, PKLR, PTPA, PTPRN, RAD23A, RBM38, RBP1, RMND5A, RNF123, RUNDC3A, SEPTIN4, SLC22A5, SLC25A39, SLC2A8, SLC38A5, SLC44A2, SLC4A1, SNCA, SORBS1, SOX6, SPECC1, SPHK1, SPINK4, SPTA1, SULT1C4, TBCEL, TENT5C, TMCC2, TRIM10, TRIM58, TROAP, TSPYL1, TTC16, TUBA4A, UBA52, UBAP2, UBE2O, USP20, USP7, ZG16

Column: mmc7.xlsx-TableS6-Unnamed_40
Caption: We performed MEGENA on the transcriptomic data corresponding to each sex (Tables S5 and **S6**)  Table S6. Male ferrets: MEGENA network module composition, related to Figure 4
Genes (114): ABI3, ACSL1, ADD2, AGO2, AKT3, AP2M1, ARL4A, ATP5IF1, BLVRB, BSDC1, BTBD19, BTN1A1, BTRC, C11orf71, CARHSP1, CCNDBP1, CDC34, CEP83, CHMP4B, CLIC2, CNPPD1, COMMD6, COPE, COX6B1, CPOX, CRAT, CST6, CTNNBL1, CTSE, DCAF12, DCUN1D1, DNAJB2, ECH1, ELMO3, ELOB, EPB42, ERMAP, FAXDC2, GCAT, GLUL, GLYATL2, GUK1, H2AC25, HAGH, HAX1, HEBP1, HMBS, HNRNPUL1, IDH3G, IFRD2, ISCA1, KAT2B, KLF1, KRCC1, LRRC28, MBOAT2, MEMO1, MGLL, MIMS2, MKRN1, MRPL53, MRPS21, NDUFB9, NEU2, NFIX, NME4, NMNAT3, NOSTRIN, NUDT6, PCBP2, PDAP1, PHOSPHO1, PIGU, PINK1, PLPP5, PRDX2, PSMD4, PSMF1, RAB3IL1, RANBP10, REX1BD, RNF10, RNF181, RPL38, RPS29, SC5D, SLC25A1, SLC35A4, SLC43A1, SLC6A9, SMYD1, SNRPD2, SSX2IP, TFDP2, TMOD1, TPT1, TRAIP, TSG101, TSPAN33, TSPO2, TXNL1, UBAC1, UBB, UBE2R2, UBXN6, UCP2, UROD, VAMP8, WFDC1, YBX1, YOD1, ZBTB44, ZFAND2B, ZNRD2

Column: mmc7.xlsx-TableS6-Unnamed_41
Caption: We performed MEGENA on the transcriptomic data corresponding to each sex (Tables S5 and **S6**)  Table S6. Male ferrets: MEGENA network module composition, related to Figure 4
Genes (78): ABTB2, ACSS1, AGTPBP1, ANAPC15, APBB1IP, ARHGAP21, ASB11, ATP6V1C1, ATP9A, AUH, BCCIP, CCDC15, CCDC93, CD24, CDH24, CEP43, CFAP95, CHIC2, CHPT1, DDX27, DDX55, DET1, DNAI4, ERG, ETHE1, FICD, FKBP5, FRMD5, FZD1, FZD6, HGF, HMGB2, KLF5, LRRC23, LYSET, MBD2, MMP27, MOSPD2, MTERF3, MTIF3, MTNAP1, NACAD, NDUFAF6, NFIL3, NOCT, NR2C2AP, ORAI2, PATZ1, PDSS2, PIGA, PKD1L3, PNP, POP1, PTCD3, PTPN12, PTPN2, QPCT, RAB31, RIT1, RMDN3, RRN3, RUFY1, S100A8, S100A9, SLC16A7, SLCO4C1, SPTLC2, SRSF6, TADA3, TAF3, THY1, TMEM165, TMEM267, TSTD1, TXNDC11, USP27X, ZNF461, ZSCAN20

Column: mmc7.xlsx-TableS6-Unnamed_42
Caption: We performed MEGENA on the transcriptomic data corresponding to each sex (Tables S5 and **S6**)  Table S6. Male ferrets: MEGENA network module composition, related to Figure 4
Genes (7): CDC6, CENPH, CENPW, CLTRN, HNRNPLL, LMNB1, PIGB

Column: mmc7.xlsx-TableS6-Unnamed_43
Caption: We performed MEGENA on the transcriptomic data corresponding to each sex (Tables S5 and **S6**)  Table S6. Male ferrets: MEGENA network module composition, related to Figure 4
Genes (87): AARS2, ACSS2, AKT1, ALDH1L2, ALKBH4, AMPD2, APLP2, ARL14EP, ASXL1, B4GALNT2, CBX1, CKB, CPNE2, CXCR4, DDIT4, DNAJC5, DUS2, DUSP1, ENOX2, EPHA1, EPRS1, ERN2, FAM47E-STBD1, FCSK, FERRY3, FRAS1, FYTTD1, GRINA, GRK5, GSS, IKBKB, IMPDH1, INO80, INTS7, ITPKB, KLF11, KPTN, LMO4, LRRC61, MAPK13, MAST2, MGAM, MICALL2, MTX3, MYBPC3, MYC, NAALADL1, NAT9, NEO1, NHERF1, NOTCH4, NUP93, PDK2, PFKP, PIGG, PIGN, PLCD3, PPFIA1, PPP1R10, PROK2, PTGES, RGS22, RMND1, RNF6, RUFY4, S100A2, SARAF, SBSN, SCD, SEMA4B, SEPTIN9, SERINC2, SHROOM3, SLC12A9, SLC29A1, STAG3, SUCLG2, TFPT, TLE4, TMC6, TMCO4, TMEM86A, TMOD4, TNFAIP8, USP28, WDR24, ZKSCAN5

Column: mmc7.xlsx-TableS6-Unnamed_44
Caption: We performed MEGENA on the transcriptomic data corresponding to each sex (Tables S5 and **S6**)  Table S6. Male ferrets: MEGENA network module composition, related to Figure 4
Genes (32): ABCA13, ADAMTS2, ANKRD34C, ANO10, C3, CD177, CKAP4, CORO2B, CP, CPNE3, CST7, CSTA, DHDDS, FBXL19, FLII, GYS1, KBTBD11, KCNC4, MMP8, NHSL2, PADI4, PDRG1, PGLYRP1, PGM2, POR, ROGDI, S100A12, SEPTIN5, TMED1, TNFRSF6B, TP53INP2, VPS53

Column: mmc7.xlsx-TableS6-Unnamed_45
Caption: We performed MEGENA on the transcriptomic data corresponding to each sex (Tables S5 and **S6**)  Table S6. Male ferrets: MEGENA network module composition, related to Figure 4
Genes (102): ADARB2, AFMID, AIMP2, ALOX5AP, APLP1, ARFGAP2, C3orf18, CARD11, CBFA2T3, CDC42, CHLSN, CLK2, CNEP1R1, COMMD5, COMP, CSKMT, DDX23, DDX51, DDX56, DFFB, DHRS1, DHX37, DMXL2, DPH2, DUSP11, EFCAB12, EXOSC5, FARSA, FDXR, FIZ1, FTSJ3, GCDH, GCN1, GCNA, GPATCH4, GRAMD4, GTPBP6, HGH1, ID3, KCTD15, LARGE2, M1AP, MAPKAPK2, MBD3, MORC2, MYBBP1A, NEMP1, NMT1, NOC4L, NOXRED1, NSUN5, NTHL1, OSTF1, OVCA2, PACSIN1, PARP1, PDCD11, PGK1, PHC1, PHYKPL, PIM2, PLEKHA7, PNPLA3, POLR1B, POLR3E, POLRMT, PRKD2, PTP4A3, PUS1, RANGRF, RBM15, RCCD1, RITA1, RNF121, RNF144B, RRP9, SAC3D1, SCAMP4, SERHL2, SERPINB10, SFI1, SLC25A19, SLC2A5, SMYD3, SNN, SPG7, SPOUT1, THAP7, TJAP1, TMEM177, TP53, TRIP13, TRMT2A, TRMU, UPF3A, VIRMA, VSIG10L, WDR1, WWOX, ZNF202, ZNF316, ZSCAN25
